Source: Rummagene, which extracts columns of genes from supplementary tables. Genes are given as human symbols even where the study used another organism, and not in the table's order.

Genes (7): BDNF, HGF, IGF1, NGF, VEGFA, VEGFB, VEGFC
Column: biomedicines-12-02193.nxml-Table_7-Gene_Names

Paper: PMC11504253
